Source: Rummagene, which extracts columns of genes from supplementary tables. Genes are given as human symbols even where the study used another organism, and not in the table's order.

Genes (15): CCL2 IL1B IL2 IL6 EGF VEGFA IL5 CXCL10 IL4 IL3 IL7 IL15 IL10 IL17A IL13
Column: MI2014-257081.nxml--Cytokines_chemokines

Paper: PMC3981563
